Gene lists read by software from the paper's tables and supplementary files (Rummagene). Names were converted to human gene symbols, whatever the organism studied; row order is not kept.

Genes (42): MS4A2, MS4A4A, TAS2R60, ZYX, CLASRP, RELB, CEACAM19, HLA-DRB1, CR1L, C1QTNF4, BCL3, HBEGF, TOMM40, NKPD1, PVR, OOSP2, CBLC, MS4A6A, BCAM, GEMIN7, EPHA1, MARK4, FBXO46, APOC1, CR1, BLOC1S3, PICALM, SLC4A9, CEACAM16, MS4A6E, CLPTM1, NECTIN2, APOC2, TRAPPC6A, EXOC3L2, QPCTL, APOE, MS4A3, ABCA7, BIN1, ZNF296, APOC4
Column: tp2017110x1.docx-6-Alzheimer_s_disease
Caption: Click here for additional data file

Genes (52): MORF4L1, SMARCA4, VAMP8, CFDP1, MYBPHL, TMED1, CDKN2B, TAF1A, ATXN2, ICA1L, RNF112, TGFB1, SLC22A3, RNF181, FGD5, LDLR, BCAS3, FAM177B, TMEM170A, TCF21, FURIN, SMG6, YIPF2, CDKN2A, CARF, PHACTR1, C2orf68, TMEM150A, SLC22A2, CARM1, MIA3, COL4A1, MRAS, AIDA, CELSR2, WDR12, PSRC1, MAPK7, BROX, GGCX, ADAMTS7, VAMP5, PLPP3, MFAP4, LPA, PLG, TIMM29, AS3MT, MAT2A, GUCY1A1, LPL, B9D2
Column: tp2017110x1.docx-6-Coronary_artery_disease
Caption: Click here for additional data file

Genes (22): ZNF296, NECTIN2, PVR, CLASRP, BLOC1S3, APOC1, CBLC, BCL3, C1QTNF4, NKPD1, CEACAM16, RELB, BCAM, HLA-DRB1, GEMIN7, APOC2, TRAPPC6A, APOC4, CLPTM1, TOMM40, CEACAM19, APOE
Column: tp2017110x1.docx-6-Alzheimer_s_disease_and_lipids
Caption: Click here for additional data file

Genes (13): ATXN2, CELSR2, CARM1, LDLR, MYBPHL, SMARCA4, LPA, YIPF2, TIMM29, LPL, TMED1, SLC22A3, PSRC1
Column: tp2017110x1.docx-6-Coronary_artery_disease_and_lipids
Caption: Click here for additional data file

Genes (34): ZC3HC1, PDGFD, ADAMTS7, EDNRA, GUCY1A1, ABO, IL6R, PLPP3, LDLR, SWAP70, FLT1, MRAS, CXCL12, HHIPL1, PHACTR1, SORT1, PLG, ANKS1A, BCAS3, NOS3, SMG6, KCNK5, LPL, WDR12, MIA3, SMAD3, SH2B3, PCSK9, TRIB1, UBE2Z, APOB, LIPA, JCAD, HDAC9
Column: tp2017110x1.docx-9-Locus_name
Caption: Click here for additional data file

Paper: PMC5534941
